Gene lists read by software from the paper's tables and supplementary files (Rummagene). Names were converted to human gene symbols, whatever the organism studied; row order is not kept.

Genes (29): DES, DMD, DSC2, DSG2, DSP, FLNC, GLB1, GNPTG, GUSB, HADHA, LMNA, MYBPC3, MYH15, MYH6, MYH7, MYLK2, MYPN, NAGLU, PKP2, PLN, PRF1, RET, SCN5A, SLC22A5, TGFBR2, TNNI3, TNNT2, TTN, WNT1
Column: v1.xml-Table_4-Gene

Genes (20): DMD, DSG2, DSP, FLNC, GLB1, GNPTG, HADHA, LMNA, MYBPC3, MYH6, MYH7, MYPN, NAGLU, PKP2, RET, SCN5A, SLC22A5, TGFBR2, TNNT2, TTN
Column: v1.xml-Table_5-Gene

Genes (25): DES, DMD, DSC2, DSG2, DSP, FLNC, GLB1, GNPTG, GUSB, HADHA, LMNA, MYBPC3, MYH6, MYH7, MYPN, NAGLU, PKP2, PLN, RET, SCN5A, SLC22A5, TGFBR2, TNNI3, TNNT2, TTN
Column: mmc1.docx-1-Gene

Genes (6): DES, DSG2, GUSB, MYH7, TNNT2, TTN
Column: mmc1.docx-2-Gene

Genes (9): DSC2, DSG2, DSP, LMNA, MYBPC3, MYH7, PKP2, PLN, TNNT2
Column: mmc1.docx-4-Gene

Paper: PMC13654378
